Paper: PMC3107721
Source: Rummagene, which extracts columns of genes from supplementary tables. Genes are given as human symbols even where the study used another organism, and not in the table's order.

Column: ijn-6-619.nxml--Formulation_code
Caption: the kinetic constant and release exponent of model-dependent approaches (zero-order, Weibull) are listed in **Table 6**  Linearization of B. coagulans dissolution profile using model-dependent approach, ie, the Zero-order and the WeibullK0F1F2F3F4F5F6F7F8F9
Genes (7): ATP5PF F2 F3 F5 F7 F8 F9
